Paper: PMC9366180
Gene lists read by software from the paper's tables and supplementary files (Rummagene). Names were converted to human gene symbols, whatever the organism studied; row order is not kept.

Column: mmc1.docx-0-Gene
Caption: Multimedia component 1
Genes (13): CTPS1, TRMT10C, FEN1, MRPS7, USP38, RRM2, BTBD1, DHX9, CEP170, NAT10, EFTUD2, SHCBP1, GAPDH
